Gene lists read by software from the paper's tables and supplementary files (Rummagene). Names were converted to human gene symbols, whatever the organism studied; row order is not kept.

Genes (66): ABHD2, ACE2, AKAP12, AREG, ATP6V1B2, BHLHE41, BNIP3L, CAVIN3, CCL8, CKB, CTSV, DDX60, DPYSL2, DUSP4, DUSP5, DUSP6, ELF5, EPB41L4B, EREG, ETV5, FABP3, FAM114A1, FCGR2B, FGFR3, GGH, GZMB, HAS2, HAVCR1, IGSF6, IL13RA1, INPP1, KCNK5, KLK10, LCK, LMO4, LRRC31, LY6G6D, LYZ, MME, MTCL1, NAT1, NINL, NKX2-1, NT5E, PCP4, PHLDA1, PITPNC1, PLAGL2, PLK2, PTP4A3, SCRN1, SEMA5A, SLC11A2, SLC26A2, SLC39A2, SLC5A6, SNCAIP, TAC1, TBXAS1, TIMP2, TPK1, UGT2B17, VAV3, VPS35L, WASF1, WDR44
Column: blc-4-blc170161.nxml--Gene
Caption: the data from Khambata-Ford, et al., we defined a 67-gene signature (Fig. 1 and **Table 1**)  The nearest shrunken centroids derived from the PAM algorithm. These genes define the EGFRi67 signatureEREGCKBMMESLC26A2AREGPCP4TAC1ACE2LY6G6DVAV3NKX2-1CTSL2SCRN1SLC39A2FGFR3PLAGL2FABP3HAVCR1PTP4A3GGHKCNK5GZMBUGT2B17ProSAPiP1LRRC31ELF5SNCAIPSLC5A6EPB41L4BNINLSLC11A2HAS2SEMA5AABHD2IL13RA1PRKCDBPFAM114A1DUSP6C16orf62LMO4LCKIGSF6TIMP2INPP1NAT1CCL8KIAA0802PHLDA1WDR44ATP6V1B2WASF1DPYSL2PITPNC1PLK2KLK10BNIP3LDDX60FCGR2BAKAP12LYZBHLHE41TPK1DUSP5ETV5TBXAS1DUSP4NT5E

Paper: PMC6087449
